Paper: PMC11387395
Gene lists read by software from the paper's tables and supplementary files (Rummagene). Names were converted to human gene symbols, whatever the organism studied; row order is not kept.

Column: 41698_2024_686_MOESM1_ESM.pdf-0-Gene
Genes (12): AQP3, ATR, BLM, CAMTA1, CREB3L1, CTNNA3, CYLD, EGFR, FANCI, IDH2, MUC16, NOTCH3

Column: 41698_2024_686_MOESM1_ESM.pdf-1-NTRK1
Genes (8): NTRK3, PAX5, PIK3R2, POLB, RAD54B, SDHA, TERT, TP53
